Source: Rummagene, which extracts columns of genes from supplementary tables. Genes are given as human symbols even where the study used another organism, and not in the table's order.

Genes (16): BRCA1, BRCA2, BRIP1, CHEK2, MLH1, MRE11, MSH2, MSH6, MUTYH, NBN, PALB2, PMS1, RAD50, RAD51C, STK11, TP53
Column: CAS-111-647-s001.xlsx-List_of_pathogenic_mutations-Table_S1_List_of_pathogenic_mutations
Caption: 3 were found in BRCA1 p.Ile1824AspfsX3, CHEK2 p.His371Tyr, BRCA1 p.Glu1257GlyfsX9, and BRCA2 p.Ser2670Leu (Table **S1**)  Click here for additional data file

Genes (20): ATM, BARD1, BRCA1, BRCA2, BRIP1, CDH1, CHEK2, MLH1, MRE11, MSH2, MSH6, MUTYH, NBN, PALB2, PMS1, PMS2, RAD50, RAD51C, STK11, TP53
Column: CAS-111-647-s002.xlsx-VUS_with_high_level_of_evidence-Unnamed_1
Caption: In addition, we also selected the VUS with a high level of evidence (Table **S2**)  Click here for additional data file

Genes (21): ATM, BARD1, BRCA1, BRCA2, BRIP1, CDH1, CHEK2, MLH1, MRE11, MSH2, MSH6, MUTYH, NBN, PALB2, PMS1, PMS2, PTEN, RAD50, RAD51C, STK11, TP53
Column: CAS-111-647-s003.xlsx-Number_of_VUS_mutations-Table_S3_Number_of_VUS_mutations_per_kb_in_21_genes
Caption: has the greatest number of VUS in per 1000 bases, up to 14.15 (Table **S3**)  Click here for additional data file

Paper: PMC7004523
